Source: Rummagene, which extracts columns of genes from supplementary tables. Genes are given as human symbols even where the study used another organism, and not in the table's order.

Genes (247): ACVR2A ADAM10 ADIPOR1 AHSG ALDH1A1 AMBRA1 ANAPC16 ANKRD28 AOC3 ASPM ATIC ATP13A2 ATP6V0A2 AUH BARX1 BCL3 BCR BIN3 BLOC1S1 C1S C2CD2L CADPS CARD11 CBX4 CBX5 CCAR2 CCN1 CCR2 CD34 CDON CEP63 CEP78 CHML CHMP4C CLCN3 CLDN10 CLEC4D CMBL CMTR1 CNIH1 CNKSR2 CNTD1 CNTNAP1 COL18A1 COL9A3 COPS8 CRACR2B CREB1 CST6 CTNND2 CXCL14 DBNDD2 DEFA3 DENND6B DES DLD DLG1 DLX4 DMD DNAJA3 DNAJC9 DSEL DTNB DUSP5 DUX1 EDEM1 EHD4 EIF4A3 ELOB EMCN ENOX2 EPHA4 ETV3 EXT2 EYA1 F11 FAF1 FBXO5 GCFC2 GCN1 GDAP1L1 GGT5 GHSR GNAO1 GOT1 GPAM GPC4 GPR132 GRAMD4 GRAP2 GREM2 GSKIP H1-2 H2AC4 HIBADH HK2 HLA-DPB1 HNRNPA1 HRAS HRH3 IARS1 ICAM2 IFITM1 IFITM10 IFNA2 IL10 IL12B IL33R IL7R IRS2 ISCU ITIH6 KCNJ3 KRT36 LCN2 LCP2 LIN28B LMTK1 LOXL2 LRRN1 LUC7L3 LZTR1 MICAL1 MPO MPZL1 MRGPRD MSRB2 MTA3 MTPN MTSS1 MYO7A NAV2 NCR3 NDRG4 NDUFS1 NF1 NONO NPBWR2 NPTX1 NR0B2 NR1D1 NRIP1 NUBP1 NUDT12 NUP62 ODF2L OPN3 OR10C1 ORC2 PARG PCSK6 PDLIM4 PELI2 PFDN1 PGLYRP1 PGM5 PLD2 PML PPARA PPM1H PRC1 PRKAG2 PRKAR2B PRKX PSEN1 PSMB10 PTGES2 PTS RAB31 RAI14 RAP2B RASGRP1 RBFOX3 RNASE7 RND2 RNF207 RNF31 RO60 RPAIN RPL3 RSPO4 RYR2 SCAMP1 SCRN1 SELL SEMA6A SENP1 SERPINA7 SERPINB1 SERTAD4 SIGIRR SIPA1 SIRT3 SLC12A3 SLC25A32 SLC25A48 SLC27A1 SLC5A1 SLC68A1 SLCO1A2 SMARCA5 SOCS2 SORL1 SP100 SPARCL1 SPINK6 SPRR1A SPTBN1 SRSF5 STK35 STX18 STX4 SYPL2 SYT9 TAL1 TCIM TFB2M TGFA THRAP3 TIAM1 TLR6 TMC5 TMEM11 TMEM213 TMPRSS11F TNF TNFRSF12A TNS3 TRMT61A TUBB4B UBE2D1 UBE2K UCP2 UTY VAV2 VBP1 VEGFA WASF1 WNT3 WTAP XCL2 XK YWHAB ZFP3 ZMAT1 ZMYM2 ZNF503
Column: EMS117977-supplement-Supplementary_Data2.xlsx-6235_preselected_GeneSets-Unnamed_344
Caption: run the final BubbleMap analysis, we used a total of 24 selected gene sets (**Supplementary Data 2**)

Genes (248): ABCB7 ADAMTS18 ADAMTS7 ADORA1 ADRB2 AGTR2 ANAPC5 ANO6 APOM APOO ARF6 ARID5B ARPC4 ATOSA ATP1B1 ATP5F1C AUH BCAS1 BDH1 BORA BRD2 C1orf21 CAMK2G CARMIL2 CATSPER3 CBLB CCDC174 CCL21 CCNB1 CD8B CDC42 CDH9 CDK1 CEP135 CEP164 CEP57L1 CFHR1 CFL2 CHN2 CHRNG CKM CLASP1 CLIC6 CLIP4 CNN2 CNR1 CNRIP1 COL18A1 COL3A1 COL9A3 CREB3L1 CREM CRY2 CTSE CTSG CX3CR1 CYBC1 DAXX DCUN1D3 DDX24 DDX39A DHRS11 DNPH1 DPF3 DYSF EEIG1 EIF3B EIF5B ENPP2 ERAP2 FABP5 FAM91A1 FBLN1 FCN1 FCN2 FERMT3 FGF19 FGR FIGN FNDC3B FNDC4 FOXA2 FOXN1 FTHL17 FZD7 GAPDH GATA3 GATM GBP1 GNAZ GOLGA1 GPHN GREM2 GRIN2A GSR H2AC18 HELZ2 HERC5 HIC2 HIVEP2 HLA-DRA HLA-E HLCS HMGB2 HTR4 IFNB1 IGFBP2 IL7R INF2 INSM1 IREB2 ITCH ITGA2 IYD JAK3 KCNE1 KCNJ5 KDM7A KIF20A KLRB1 LCN2 LMOD1 LPAR1 LRRN1 LUC7L MAP3K14 MAPK1 MAPRE3 MARCHF8 MAT1A MBD6 MCF2 MDH1 MEMO1 MIA MITF MMP1 MPZ MRGPRX1 MRM3 MRPL27 MRPL39 MRPL49 MYBPC2 NAA25 NAMPT NCK1 NDUFA1 NDUFB5 NIBAN2 NID2 NPTN NSDHL NUGGC OR10A4 PAFAH2 PAPPA2 PARP1 PCNA PCSK1N PCYOX1 PDCD6 PDGFA PDZK1IP1 PEX3 PI3 PIGR PIH1D1 PLXNB2 PM20D1 PPIC PPIF PPM1F PPP1R17 PPP1R2 PRKAR2B PRKRIP1 PTPRD PTPRE PYCARD RAB11FIP4 RAB33B RAB6B RASGRP3 RASIP1 RBM18 RBMY1E REN RGS17 RHOG RHOQ RNASE1 RNF19B RPL34 RPL37A RPS5 RPS6KA2 RRM2 SATB2 SCAMP2 SCGN SELENOW SELP SEMA3F SEMA6B SERPINB5 SGK3 SLC16A14 SLC44A5 SLC6A5 SNN SOD2 SPAG1 SPARC SPN SRSF10 ST13 ST3GAL4 ST6GALNAC4 SUPT16H SVOP SYT7 TAAR2 TACSTD2 TBCCD1 TCP1 TENT5B TESC TGIF1 TIAL1 TIMM50 TLR2 TLR3 TRIB2 TSPO UNC93B1 UTP14C VASP VCL WASHC2C WIPF2 XBP1 XPO1 YES1 ZC3H11D ZC3H12A ZFP91 ZMAT4
Column: EMS117977-supplement-Supplementary_Data2.xlsx-6235_preselected_GeneSets-Unnamed_345
Caption: run the final BubbleMap analysis, we used a total of 24 selected gene sets (**Supplementary Data 2**)

Genes (243): ABCE1 ACE2 ACTR3 AGK AKAP1 AKTIP ALCAM ALDH5A1 ANKRD23 AP1B1 AP5M1 APOC1 ARCN1 ARHGEF39 ARL4D ATP8B4 ATXN1 B3GALT2 BAK1 BCL11B BCL3 CA10 CAV1 CBFA2T3 CBLB CCDC54 CD63 CD69 CD79B CD86 CDH19 CELA1 CES1 CHST11 CHSY3 CIBAR1 CISD1 CLEC4D COX4I1 COX8A CREB5 CSN3 CTSA CTSH CTSK CXCR3 CYB5D1 DAB2 DCN DCTN4 DERL1 DHCR24 DPP7 DRP2 DUSP2 DYRK1A EDNRA ENO1 ERMN F13A1 FBXO7 FCN2 FER FEZF2 FGF20 FHOD3 FOS GBA1 GCSH GJC1 GLO1 GNAQ GOSR2 GPT GPX1 GPX7 GRB10 H2AC20 H3C10 H3C7 H4C13 HDAC2 HDAC3 HES1 HINT3 HKDC1 HLA-DPB1 HLA-DQB1 HMGN5 HOXB13 IFIT2 IFNB1 IFT54 IL12B ILF3 ILK IRAK1 ITPR2 IWS1 JCHAIN KAZALD1 KCNG3 KDSR KISS1 KLHL6 KLK8 KMO LGR5 LIM2 LIMK2 LIPE LONRF3 MACC1 MAK16 MAP3K7 MAPK3 MEX3B MFRP MICB MIEF1 MIP MMP14 MMP2 MOAP1 MRPS11 MT1M MTCH1 MYL12B NDC1 NDFIP1 NFE2L3 NHLH1 NOX1 NR1H2 NREP NRG1 NT5C3A NUTF2 OCLN OGT OR4D6 PABPC4 PBX3 PCYT2 PDX1 PHOX2A PIM1 PITPNA PLA2G2A PLAT PLP2 PLPP3 POLA2 POU2F3 PPARGC1A PPP1R37 PRELID1 PRICKLE1 PRIMPOL PRKCA PROCR PSMB9 PSMD10 PTOV1 PTPN12 PTPRJ PXMP4 RAB11B RAB3GAP2 RAB5B RACGAP1 RAD18 RASSF2 RBM4 RBSN RDM1 REEP5 RFT1 RFTN2 RGS2 RHOH RNF166 RNF19B RPL22 RPL27 RPL35 RPL35A RRM2 RSAD2 RTCA RUNX2 SCOC SDHD SEC23A SEMA4B SERINC2 SET SFRP2 SH3TC1 SHROOM3 SLC18A3 SLC25A37 SLC27A1 SLC30A3 SLC51B SLC5A3 SLC8A2 SNX14 SNX2 SORT1 SOWAHA SPEN SPINT1 SPRED2 SQLE SSBP1 SYNGR2 TGFBR2 THAP4 TIMP1 TMA7 TNFSF18 TRIM11 TRIM32 TSC22D4 TSPAN1 TST TXNL4B TYW1 UBALD2 UBE2D3 UBQLN1 UNC5C UPP1 USP18 UXT WASL WWP2 ZMIZ1 ZNF12 ZNF710 ZNF835 ZP3
Column: EMS117977-supplement-Supplementary_Data2.xlsx-6235_preselected_GeneSets-Unnamed_346
Caption: run the final BubbleMap analysis, we used a total of 24 selected gene sets (**Supplementary Data 2**)

Genes (246): A2M ABCG2 ABR ACADM ACTN4 ADAM11 ADAM8 ADAMTS7 AGGF1 AGPAT4 AHNAK AIF1 AIG1 AKAP8 ALDH18A1 ALDH1A3 ALOX12 ALOX15 ALS2CL ANXA2 APLNR ARRDC4 ATP11B ATP2B3 ATP5PF ATP6AP1 BACE1 BCAN BCL11A BEX3 BLZF1 C22orf15 C9orf72 CAMSAP1 CAPN2 CCDC186 CCDC69 CCL13 CCL16 CD2AP CD4 CD79B CDH6 CDKN1B CERS6 CES1 CFAP410 CFB CLDN1 CLDN4 CLEC4E CLSTN2 CLVS1 COBL CPM CREM CSNK1G1 CXCR4 CYP11B1 CYP2B6 DBH DENND1A DEPP1 DKK2 DMRTC2 DSTN DTX1 DYNLT5 EIF3F EIF4H ENOX1 ERO1B ERP44 ESM1 ETNK1 FAF1 FAM162A FBN1 FCN3 FES FGB FLNA FNDC3A FUOM GALP GATA2 GATA4 GBF1 GBP2 GJC1 GNA13 GPC3 GPER1 GPR26 GPR35 GPRC5B GRAP2 GSPT2 GUCY1B1 H4C12 H6PD HAVCR1 HCRT HDDC3 HES3 HFE HLA-DRB3 HOXA1 HOXA7 HPS1 HSPA9 HSPE1 HTT ICA1L IFNA13 IKBKE IL33R IMPA1 IRAK2 IST1 ITCH ITGB6 ITPR1 JMJD8 KAT7 KCNJ13 KLHL11 KPNA7 LANCL2 LIMA1 MAOB MAP2K1 MAP3K15 MAPK7 MAPKAPK2 MCL1 METTL14 MOAP1 MRPS18C MTDH MTHFD2 NCOA1 NLRP2 NLRP3 NNT NPFF OAZ3 OR52E5 PAPOLG PCDH7 PCDHGC4 PCYT1A PDGFA PEX12 PHF1 PIGR PLAU PLP2 PNPT1 POLG POTEM PPA1 PPARGC1B PPFIA1 PPP2R2A PRADC1 PRIMPOL PRKCB PRKCH PRKD1 PRLHR PRSS2 PSMD10 PSTK PTCHD1 PTGER1 PTGES3 PXDN RALGPS2 RANBP6 RARG RASAL1 RBFOX1 RDH12 REEP3 RFX1 RGS5 RHOD RNF40 RPL10A RPL39 RPS6KA5 RUNX3 S1PR3 SACK1E SEC23A SERPINE1 SLC11A1 SLC1A1 SLC26A1 SLC35G1 SLC6A7 SMARCA4 SNCAIP SNTA1 SOD1 SPAG5 SPOP SRF SSC5D ST14 STMN3 STX4 TANK TCIRG1 TCTA TGFB1I1 TIE1 TMED1 TMEM258 TMIGD2 TP53BP2 TP63 TPD52L2 TRIM25 TRIM27 TRPC3 TST TUBB4B TULP4 UCP2 VAMP2 VEGFA VIP VLDLR VPS13D VPS28 VPS9D1 WDR26 ZBTB17 ZBTB34 ZC2HC1A ZNF185 ZNF665 ZNRF1 ZSCAN29
Column: EMS117977-supplement-Supplementary_Data2.xlsx-6235_preselected_GeneSets-Unnamed_347
Caption: run the final BubbleMap analysis, we used a total of 24 selected gene sets (**Supplementary Data 2**)

Genes (249): ABHD14B ACKR1 ADAM32 ADAMTS20 ADH7 AFG3L2 ANK2 ANKRD18A ANKRD28 ANPEP AQP2 ARRB2 ARRDC3 ATAT1 ATG4A ATOH8 ATP2A2 ATP2C1 ATP5F1B ATP6V0E1 BDNF BRCA2 C6 CAPN1 CATSPERE CAV1 CBX3 CCL26 CCNG2 CCSAP CD1D CD276 CDC25C CDK18 CDR2L CEBPA CHD6 CHRNA1 CIAPIN1 COL11A1 COX5A CRYBA2 CRYGS CSGALNACT1 CTHRC1 CTNNBIP1 CYP27B1 DCTN1 DEFB132 DGKQ DHX58 DIDO1 DISC1 DLGAP3 DNAJA3 DPYSL3 DUSP15 EBI3 EGFR EIF4A3 EMP1 FAM78A FARP1 FDX2 FHL2 FOS FREM1 FSTL1 FUCA1 FXYD3 FZD4 GABPB2 GBP4 GLUD2 GNL3L GOLGA1 GRIK4 GRIN2D GSPT2 H2BC13 HDDC3 HERC2 HID1 HLA-DRA HLF HOXB8 HSD17B8 HSPB6 IBTK ICAM1 IFI27 IFI44 IFIH1 IFITM1 IFITM3 IFNL3 IL17RB IL33R IL34 IMMP1L ING2 IRAK3 IRF1 ITGA2 ITGB2 ITPKA JPH1 KIF9 KLHL3 KLHL9 KLK14 KRT2 L3MBTL4 LAMA4 LDLR LHX6 LIFR LRG1 LRRC26 LRRC32 LRRN4CL LY86 MAFB MAP1B MAP4K1 MAPK14 MARCHF6 MBL2 MDFI MIER2 MKNK2 MMRN1 MPZL1 MRPS18B MTDH MX2 MYLK MYOC MYRIP NAA15 NAA38 NACC2 NAV1 NCKAP1L NOS3 NUMB OGT OPN1SW OR4N4 OR6C6 P2RX1 P2RX4 PAGR1 PCDH9 PDE5A PDGFB PDHX PFKFB3 PHC1 PLG PPP1R15B PPP1R3F PRELID2 PRKAB2 PRNP PROS1 PSME2 PTGFR PTPN11 PTPN7 PTPRD PTS RAB27A RABAC1 RABEP1 RAMP2 RB1 RDX REEP1 RETREG1 RHAG RHCE RNF128 RNF26 RPL22 RPLP2 RPS15A RPS3 RPS6KC1 RYR3 S100A3 SEC14L2 SEMA4C SENP6 SERPINI1 SHISA3 SIVA1 SKIL SLC10A1 SLC10A7 SLC1A3 SLC1A6 SLC35F6 SLC35H1 SLC47A1 SLC5A12 SMOC1 SMPDL3B SNRPB SNRPE SOCS6 SOD1 SORBS1 SPC25 SSPN STK24 TACSTD2 TADA3 TAF9 TEX101 TFPI TGFB1 TMED4 TMEM165 TMEM184A TNFRSF17 TNFSF12 TOR1AIP1 TPI1 TPST2 TRIM59 TRIP6 TRPV2 TTC23 TUBA1A UBE2D3 UBE2S UFSP2 UGT2B7 VAV3 VCAN VILL VIPR1 VPS37C WASF1 WDR46 YME1L1 ZNF274 ZNF678
Column: EMS117977-supplement-Supplementary_Data2.xlsx-6235_preselected_GeneSets-Unnamed_348
Caption: run the final BubbleMap analysis, we used a total of 24 selected gene sets (**Supplementary Data 2**)

Genes (250): ABCC3 ABHD6 ACTR3 ADCYAP1 ALDH1A2 ALDH3B2 ANGPT1 APOB ARHGAP18 ATG12 AVL9 B4GALT5 BAZ1B BCL11A BMP1 BUB3 C1QBP CACFD1 CAMK2A CAPN8 CASKIN2 CASP7 CCDC62 CCER1 CCNA2 CCR7 CD24 CD302 CD36 CD40LG CDK17 CDKN2A CDKN2C CDS1 CELF1 CEP41 CHI3L1 CLEC4D CNOT6 COL1A1 COX11 CPEB4 CPM CREB1 CST7 CUL2 CYB5R1 CYFIP1 CYP26A1 DAO DCTN1 DDX42 DENND5B DIO1 DNAAF2 DOHH DPYSL5 DYNLT5 EIF3A ENDOG ENTR1 ERMAP FANCC FBLN5 FGA FGB FGFR1OP2 FREM2 FRS2 FRY FSCN3 FYN GABRA2 GABRB1 GAGE8 GATA2 GATA3 GATM GNAQ GNS GPR180 GULP1 H2BC15 HIF3A HK1 HMGCS2 HNRNPD HOXA3 HOXB3 HSPB1 HSPD1 ID2 IFNGR1 IGFBP4 IL17F IL1A IL21 IL36G IMMP1L IRF8 ISL1 ITGA2 JADE1 JAK2 JPH4 KCNA7 KCNMA1 KCTD15 KLHL1 KLHL24 KLRK1 KRT10 LAMA3 LENG9 LHFPL2 LRRC41 LRRTM3 LY6K LYN MAN2A2 MAPK14 MAVS ME3 MED14 MITF MPPED2 MRPL3 MRPL40 MRTO4 MT1H MT3 MUC13 MYL12A MYNN NCOR1 NDUFC1 NEFL NFATC2 NHEJ1 NIPAL1 NKG7 NPDC1 NRP2 OLFM3 OR4X2 PAFAH1B3 PEX1 PEX26 PHB1 PHYHIP PICALM PICK1 PIK3CB PIK3R1 PILRB PITX2 PKP1 PLA2G2A PLA2G3 PLAU PLOD1 POLG POLR1B POLR3C PRDM4 PRR13 PRSS50 PSAP PSEN1 PSMA1 PSMB9 PSMC4 PTPRN2 PWP2 RAB11FIP2 RAB3D RAB3GAP2 RASGEF1B RBBP8 RBPMS2 RCN1 REEP1 RESF1 RFLNB RHBDF1 RIN2 RNASEL ROBO3 RPA3 RPL39 RPS2 RPSA RYR2 SDE2 SEC13 SECISBP2L SEMA4B SEMA4C SLC10A2 SLC16A2 SLC35G1 SLC38A9 SLC44A4 SLC48A1 SLC9A3 SLCO3A1 SNX19 SON SOX9 SPAG6 SPHK1 STEAP1 STRBP SUSD6 SYN1 TBCB TCF15 TGM2 THRB TMEFF1 TMEM171 TMEM215 TMEM218 TMOD2 TMOD4 TNFRSF1B TNFRSF4 TNXB TOMM5 TOP2A TRPC5 TSC22D1 TWIST1 UBE2E1 USP14 UTS2R VAMP1 VAMP5 VAV1 VIPR2 VPS35 VPS4B VTN WDR11 WDTC1 YAF2 ZC3H12A ZC3HAV1 ZFP36L1 ZG16B
Column: EMS117977-supplement-Supplementary_Data2.xlsx-6235_preselected_GeneSets-Unnamed_349
Caption: run the final BubbleMap analysis, we used a total of 24 selected gene sets (**Supplementary Data 2**)

Genes (245): ABCE1 ACAT1 ADAMTS10 AGO1 AGPAT1 AKR1C1 ALDH7A1 ALPK3 ANKRD50 ANO1 ANO9 AP5Z1 APOA1 ARPC5L ARPP21 ARRB1 ATG4A ATP10B ATP6V1D B3GNT6 BAHCC1 BIRC3 BLK BMP1 BMX BRK1 BTG1 CALD1 CAMK2G CAMK2N1 CCL4 CCR9 CD14 CD74 CDC25A CDC42 CDC42SE1 CDH1 CDK5RAP3 CDKN1A CENPI CLIC4 CLTB CNP COL8A1 COL9A3 COLGALT1 CST6 CTLA4 CTNNAL1 CUL1 CUX1 CXCR4 CYB5A DAB2 DAB2IP DCP1A DEXI DISC1 DLD DLG1 DPM1 EDN2 ELL2 EPGN EVX1 EZR F12 FAS FAU FBN1 FBXO42 FCER1G FCN1 FGF9 FIBP FMN1 FREM3 FZD7 GAB2 GABARAP GABRB2 GAS2L3 GC GDF11 GDNF GLRA3 GNAO1 GOLM1 GP9 GPX1 H2BC14 HELZ2 HIVEP3 HNRNPA2B1 HPN HTR7 IFI16 IFNE IKBKG IMMP2L INS ISG15 JARID2 KCNC4 KLF9 LGR5 LIMCH1 LXN LYN LYPD3 LYSMD3 MAD2L2 MAGT1 MAPK13 MELK METRN MICA MMP19 MMP28 MORC2 MRPL10 MRPL17 MRPS28 MSMO1 MTHFD1 MYO10 MYO1G NCR2 NDUFS3 NPW NR4A2 NRP1 NTHL1 OLIG3 OR2T4 P2RX7 PAEP PAFAH1B1 PALLD PBX3 PCNA PDCD10 PDCD6 PDIA6 PEX11G PHACTR1 PHF3 PITHD1 PLEKHA4 PLOD2 POF1B POLQ PON2 PPAT PPP3CC PREX1 PRODH PRR5L PRRG4 PRTG PTBP3 PTHLH PURA RALB RASGEF1B RBBP4 RECQL4 REL RETREG1 RFTN2 RGPD1 RHO RIN2 RIPK2 RMDN3 RPL7 RRAS2 RSPH4A RUNX1 SACK1H SAPCD2 SCG2 SEMA3B SENP2 SERBP1 SERPINA1 SGMS2 SHC1 SHROOM4 SIRT6 SKA3 SLC10A2 SLC26A7 SLC2A3 SNRNP35 SNX16 SOX30 SP9 SPON2 SQSTM1 SRC SRGN SSR1 STAT1 STAT3 STAT5A STIMATE SUPT3H SYK TAB3 TAPBP TBXAS1 TCF3 TF THAP12 TMEM69 TNFRSF14 TP53BP1 TPM1 TREM1 TRHDE TRIB2 TRIM16 TRPV2 TSNARE1 TXN TYW5 UBE2N UBQLN1 UBQLN2 UNC13D UROS VAMP7 VDAC1 VEGFD VPS33B VSX1 VTCN1 WDR1 WNT1 WNT6 YWHAB ZC3H12A ZFP36
Column: EMS117977-supplement-Supplementary_Data2.xlsx-6235_preselected_GeneSets-Unnamed_350
Caption: run the final BubbleMap analysis, we used a total of 24 selected gene sets (**Supplementary Data 2**)

Genes (245): AARS1 ABCD2 ABCE1 ABCG2 ACKR3 ADARB2 ADORA2B ADRB1 AGXT ANAPC1 ANTXR1 ARK2N ARMH3 ARNT2 ARSB ASPH ATF5 ATP5PB ATP5PF ATP6V0D1 ATP6V1B2 BAD BASP1 BBC3 BET1 BSND C1QBP C1orf53 C4A C4BPB C5AR1 CACNA1C CAPN8 CARTPT CCND1 CCR3 CCZ1 CD34 CD8A CES1 CHST1 CLIP2 CLN3 CNGB3 COL4A4 COX16 CRIP1 CSDE1 CSTF1 CTAG2 CTBP2 CTSV CXCL2 CXCL9 CYP4A11 DDAH1 DDX23 DEFA1 DEGS2 DLGAP4 DPCD EDN3 EIF2AK3 EIF3E EMSY ENTPD2 ENTPD5 EREG EXOSC4 FAM43A FBXO6 FCRL5 FEZF2 FN1 FOXP1 FSTL1 FTCD GAS6 GATB GBA2 GDF2 GFPT2 GLYAT GM2A GNB5 GNG11 GNPTG GOLGA5 GOT1L1 GPC1 GPD1L GPR17 GPR183 GPX4 GRM7 H2AC25 HAS2 HDAC3 HECTD1 HLA-B HMBOX1 HMGCLL1 HOXD8 HSPB6 HTATIP2 IL15 IL20 IL4R IPO5 IRF6 IRGM JAK1 JAK3 KCNK5 KRT17 LAT2 LEF1 LHX8 LILRA1 LPL LSM1 MAGOH MAP3K3 MAP3K7 MAT2A MBL2 MCMBP MCTS1 METRNL MIF4GD MLLT10 MRPL41 MT4 MTOR MYH9 MYO1B MYRIP NACC2 NANOS1 NCBP2 NDUFC1 NDUFC2 NIBAN1 NIPAL3 NOCT NOL10 NR4A1 NSF NSUN2 NSUN7 NTRK3 OGDH OR5H1 ORMDL3 OSBPL3 P2RY11 PARP14 PCDH7 PCDHGA4 PCLO PDE5A PECAM1 PELI1 PI4K2A PIK3AP1 PINK1 PLAT PLBD1 PLOD2 PLOD3 PLPP7 PML PNKP PPIL3 PPP1R2C PRKG1 PRRG4 PYCARD R3HDML RAB21 RAB27B RAP2B RARRES1 RBM15 RDH13 RHOA RHOF RIMBP2 RIN1 RPH3A RPL27 RPL37 RPRD1B RPS27L RPTN SASH1 SCGB1A1 SDHAF1 SERF1A SERPINA1 SERPINE1 SH2D1A SH3BP5 SHC1 SHMT1 SIX1 SLC17A7 SLC25A13 SLC26A6 SLFN5 SLIT3 SMC5 SOD1 SPG7 SPIRE1 SPRY2 SPTBN1 SRGN SSR3 STAR STX16 STXBP6 TENT5C TFRC TGFB2 TIMP3 TMBIM6 TMED5 TNFRSF4 TNS1 TOMM22 TOR4A TRIM58 TRIM6 TUBB UCP3 VPS13B VSTM4 VWF WNT2 WWC1 XRCC4 ZBTB39 ZFP3 ZFYVE16
Column: EMS117977-supplement-Supplementary_Data2.xlsx-6235_preselected_GeneSets-Unnamed_351
Caption: run the final BubbleMap analysis, we used a total of 24 selected gene sets (**Supplementary Data 2**)

Genes (241): ABHD2 ADAM15 ADAMTSL3 AKNA ALDH2 ALOX12B ANAPC4 ANXA2 AP3D1 APOBEC3C ARAP1 AREG ARMCX1 ART1 ATP6V0D1 ATP6V1B1 ATXN1L ATXN3 AVPR1B B3GAT3 BAZ2B BEND4 BMP1 C3 CASK CASP3 CAVIN1 CBFA2T3 CBX4 CCL1 CCL5 CD36 CD38 CD5L CD8B CDK16 CDK5R1 CDKL2 CH25H CLCN7 CLDN6 CLDND1 CLIC2 CLPX CNTNAP1 COMMD3 COPS5 CORO7 CPLX2 CPXM1 CSNK1A1L CTLA4 CTSC CTSS CXCL3 CYP24A1 CYP4F22 DAG1 DGCR8 DHX34 DIMT1 DMAC2L DMXL2 DUSP1 EBF1 EDARADD EEF1B2 EIF2AK3 ELF3 EOMES FCHO2 FH FILIP1L FNIP1 FOXF1 FRAS1 FSTL5 GGA2 GPC2 GPR151 GPR18 GPR83 GPR87 GPSM3 GPX1 GSTM3 HAVCR2 HELZ2 HIRA HLA-DQA1 HLA-DRB3 HMGCS2 HNRNPA2B1 HPD HYAL1 IER2 IFRD1 IKBKE ILF3 IMP3 INPP5D IRF8 IYD KEAP1 KIF22 KLHL12 LAMC1 LCAT LDHAL6B LPAR2 LPGAT1 LSM4 LYVE1 MALL MAPK1 MBP MCCC1 ME2 MICU3 MIEF1 MKRN3 MON1A MOXD1 MRPL20 MRPL23 MRPL27 NAP1L4 NAT8 NCAN NCOR2 NELL2 NEUROG2 NFATC1 NFATC4 NKAP NOX4 NUBPL NUP188 NUP62 OPA3 OXCT1 P2RY12 PACSIN1 PACSIN3 PAK3 PCLO PDGFRA PDHA1 PDHB PDLIM5 PGK1 PHKB PKIG PLA1A PLAAT2 PMEPA1 POLB POLR3D POMT2 PPBP PPP1R11 PRAM1 PRODH PROS1 PRR15 PRSS1 PSMA6 PTGER3 PTPRC RAB33A RAB3B RAB8B RGS10 RIPOR2 RMI1 RPL19 RPL27A RPL34 RRM1 S100A7 SAXO6 SCARA5 SCGB2A2 SCN7A SCTR SDC4 SDHD SEMA4C SERPING1 SERTAD1 SETD5 SH3BGRL SHROOM2 SKP1 SLC22A11 SLC30A7 SLC34A1 SLC46A1 SLC6A9 SLF2 SLITRK3 SMIM8 SNCA SOD1 SRPX SRPX2 STARD9 STX1A TACSTD2 TAGLN3 TARDBP TFAP2B TGFBR2 TIMM50 TLE3 TLR4 TMED5 TMEM203 TNNT1 TNS1 TRAP1 TRIB1 TRIM34 TTLL6 TXN2 UBA1 UBE2D1 UBE2F UGT1A8 ULBP2 VEGFA VPS37B WAS WASHC2C WBP1L WDR77 WNT3 WNT3A ZC3H12A ZNF396 ZNF638
Column: EMS117977-supplement-Supplementary_Data2.xlsx-6235_preselected_GeneSets-Unnamed_352
Caption: run the final BubbleMap analysis, we used a total of 24 selected gene sets (**Supplementary Data 2**)

Genes (248): ABCC5 ABHD12 ABLIM1 ACKR1 ACTR1B ALDH3B2 AP1S2 APOE APOL2 ARID5B ARRDC4 ATG4A BCL10 BCL2L1 BECN1 BRD2 BRS3 C5AR1 CACNA1I CAPN13 CAPZA2 CASKIN2 CCDC174 CCL21 CD37 CD40 CDC37L1 CDC42SE1 CHD6 CHST9 CNTFR COMP CORO1A COX6C COX8A CPB2 CRH CRYBG2 CSDE1 CTSK CWF19L2 CXCR2 CYP11A1 CYP1A2 CYRIA DCTN3 DEFA4 DHRS3 DIMT1 DLEU7 DLGAP3 DLX4 DOHH DRAM1 DUSP10 E2F7 EDNRB EFNA5 EGF EIF3I ELANE EML1 ENDOG EPHA2 EPHB3 ERO1B ESS2 F10 FAM91A1 FERMT3 FGFR4 FOXF2 FOXP2 FTH1 GAL GAN GATA4 GCNT2 GFI1 GJB1 GLIS2 GOPC GPC3 GPR107 GPR83 GSTM2 GSX2 GTPBP4 H2BC9 HDGFL3 HELQ HIF1A HNRNPU HRH2 HS3ST1 IARS1 ICAM5 IDH2 IFITM1 IFNK IL10RB IP6K2 IRF2BPL ITPR1 KBTBD11 KBTBD8 KIAA0319 KLC2 KLC4 KRT13 KRT16 LFNG LPAR1 LPIN2 LRP1B LRRN1 LTA4H LY96 MAP3K11 MAS1 MATN4 MBTPS2 MCTP2 MGMT MLLT11 MMP3 MMP9 MOCOS MON1A MPC2 MPZL1 MRPL33 MRPL37 MTX3 MXD3 MYBPC1 MYO1E NCKIPSD NDC1 NDEL1 NFATC3 NFIX NINJ1 NOCT NOSTRIN NOX3 NPY2R NR2F6 NUDT3 NXNL2 OASL OR2Z1 PARM1 PARP11 PDHB PGRMC1 PHOSPHO1 PI4K2B PIAS1 PNOC POGK PPA2 PPARG PPP1R14B PPP3CB PRDX1 PRELID3B PRKCI PRR13 PRSS12 PSAP PSEN1 PSMB7 PSME4 PTK2 PTP4A2 PTPRD RAB4A RAB5C RAC2 RAPGEF3 RAPGEF6 RBM25 RBM4 RBPMS2 RDH10 REV3L RHOA RICTOR RIN2 RNF144A ROPN1B RPH3AL RPL31 RSL1D1 RUNX2 SDHAF4 SDHC SERPING1 SESTD1 SFRP1 SFXN4 SGCE SH2D2A SH3BGRL2 SHCBP1 SHISA9 SKA2 SLC14A1 SLC1A3 SLC25A20 SLC25A39 SLC39A14 SMCO4 SNAI1 SNX22 SNX5 SNX9 SPINK13 SRC SRD5A2 SSBP2 TALDO1 TCIM TGFB1 TGFB3 TIMM9 TIMP2 TJP3 TMEM39A TMTC2 TNFAIP2 TNFSF10 TOLLIP TPCN1 ULK2 UTP18 VCAN VIM VPS13C WDFY3 WIPF2 WNT2 WNT5A YY1 ZBTB33 ZDHHC21 ZEB2
Column: EMS117977-supplement-Supplementary_Data2.xlsx-6235_preselected_GeneSets-Unnamed_353
Caption: run the final BubbleMap analysis, we used a total of 24 selected gene sets (**Supplementary Data 2**)

Genes (248): A2M AAMDC ABCC11 ACOD1 ADAM12 ADAP2 ADAR ADGRD1 ADHFE1 ALDH1A1 AQP1 ARHGEF5 ASIC2 ATP5MC1 AURKAIP1 BMP2K BOC BORA BRINP3 CA7 CACNA1H CACNG4 CALB1 CALN1 CAMK2B CBX7 CCDC124 CCDC80 CCNT2 CCR1 CCT3 CD302 CD33 CD36 CD4 CD44 CD47 CD80 CDCA3 CDKN2A CEBPA CHGA CHRNA10 CITED2 CKMT1A CLPTM1 CMTM7 CNGB3 CNTN4 COL4A3 COL6A3 COPS6 COX7B CPEB2 CPEB4 CPT2 CUX1 CWC22 CXCL1 CYB561D1 CYP27B1 DDX41 DENND11 DGKQ DHH DHRS11 DHX58 DNAJC11 DSCC1 EDNRA EHD1 EIF5 ELOB EPB41L5 EPCAM EPRS1 ERBIN FABP1 FAM184A FCGR1A FGFR4 FMN1 FOS GADD45A GALNT2 GAPT GFI1 GNGT1 GNRH1 GPC4 GRIA3 GTF3C1 H3C15 HADH HLA-DRB1 HLA-DRB5 HOXB3 HRH1 HS3ST3A1 HSD17B6 HYCC2 ID2 IFI27 IL26 IL36RN IMMP2L INS JAG1 KANK1 KAT2A KERA KRT4 LCE5A LDLR LIN7C LPCAT4 LRP10 LRP5 LRRC4 LYPD1 MARCHF3 MICB MIF4GD MME MMUT MRPL50 MRPS18C MRPS33 MTF1 MTHFD1 MYL11 MZB1 NAT1 NECTIN1 NEUROD2 NEUROD6 NLGN4X NOX3 NPSR1 OMD OPRD1 OR10H5 OR52K1 P2RX5 P2RX7 PARP10 PCDHB16 PDE3A PDGFB PDGFD PELI2 PHLDA1 PIRT PLEKHA6 PLS1 PNOC POU4F2 POU5F1 PPP3CC PPP5C PRDX2 PRDX3 PRICKLE1 PRICKLE2 PRKCE PROM2 PRPSAP1 PRSS2 PSMD5 PTAFR PTGES PTGIS PTK7 PTPN2 PTPN6 QKI RAB10 RAB28 RAG2 RAI14 RAP1B RBFOX2 RBM47 RBSN RCAN2 RHOT1 RIN2 RIN3 RMDN3 RNF145 RPS11 RSF1 SBSPON SELENON SEMA4C SFPQ SFXN5 SH3GL1 SH3RF1 SHQ1 SHROOM3 SHROOM4 SIL1 SLA2 SLC1A2 SLC25A12 SLC25A37 SLC25A4 SLC35D2 SLC3A2 SLC5A8 SLPI SMC3 SNTG1 SPEN SPON1 SRF SRSF1 ST14 STX1A STXBP3 SULT1B1 SUPT20H TBC1D10C TIMM17B TIMM8B TMEM102 TMEM109 TMEM127 TMEM14A TMEM219 TMEM45A TNKS2 TOP3A TRIM34 TRIM6 TUBA4A TYRO3 UBAC2 UCP2 VDAC2 VEGFA WASF2 WNT6 ZAP70 ZMAT3 ZNF267 ZNF614
Column: EMS117977-supplement-Supplementary_Data2.xlsx-6235_preselected_GeneSets-Unnamed_354
Caption: run the final BubbleMap analysis, we used a total of 24 selected gene sets (**Supplementary Data 2**)

Genes (240): ABCA12 ACADVL ACOX1 ACTN3 ADAMTS19 AGO4 AHNAK ALKBH8 ANGPT1 ANKRD1 ANP32B ARHGEF19 ARL6IP6 ARRDC3 ATP1A3 BAIAP2 BCL2A1 BEND4 BEX3 BMP2K C5AR2 CA2 CACNA1G CALD1 CAMK2N1 CD6 CDC25A CDK2 CENPC CFD CHN1 CIB1 CIT CLASP1 CLEC4A CLIC3 CLIC6 CNIH3 COG3 CORO1C COX4I1 COX7A1 CPS1 CPVL CRYBA1 CTSA CXCL8 CYP11B1 DCHS2 DEFA1 DENND1A DENND2D DGKK DIO2 DIO3 DPP4 EFHD1 EPCAM ESCO2 ESRP2 EVI2A EVL FA2H FDXR FKBP4 FLOT2 FNBP1L FUNDC1 GABRE GALNT6 GAMT GATA3 GBP5 GK GLRA2 GMCL1 GNL3 GPC5 GPM6A GPR180 GRIA2 HABP4 HLA-G HLX HOXC6 HSD11B1 HSP90B1 HYAL2 ID2 IGFALS IL22 IPMK ISLR ITGA2 ITGA3 JAZF1 KCNK10 KCNN2 KLHL2 KLK6 KMT2C KRAS KRT14 KRT16 KRT17 LPAR1 LPP LRRK2 LSR MAGED1 MAP3K14 MATR3 MCCC2 METTL18 MIA MICOS13 MIX23 MLF2 MLH3 MME MMP23B MPP1 MRE11 MSI1 MYH6 MYO15A NANS NCOA4 NCOR2 NDUFA8 NEU4 NFKBIL1 NHLRC2 NMU NOD2 NPNT NPPC NR2F2 NRP2 NUP153 OGFOD2 OPRL1 OR2L13 OR4F17 P2RY2 PACSIN1 PALM PALMD PBK PCDHA10 PDHX PGBD5 PGLYRP4 PHKG1 PHPT1 PKIB PLAGL2 PLK2 PLP2 PLPP3 POLG PPARGC1A PRKACB PRPF38B PRR5 PRSS3 PRTN3 PSME3 PTEN PTMS PTPN11 PTPN21 PTPN3 PTPN6 PYDC1 RAB21 RAD21 RAD51 RAMP1 RANBP6 RANGRF RASGRP1 RBP4 RFXANK RNASEH2A RND3 RPS27 RRP9 RSPO1 RWDD4 S100A11 SAP30L SBDS SCN1A SDHC SELPLG SERPINA3 SIX4 SKP1 SLC12A5 SLC6A19 SLC9A1 SLIT2 SMAD3 SMYD3 SNX19 SOCS4 SPG21 SPICE1 SPON1 SRPK1 SSC5D STARD7 STK17B TAPBP THRAP3 TIE1 TLE4 TM2D2 TMBIM6 TMED2 TMEM140 TNF TOGARAM1 TREM1 TRIM37 TSC22D3 TSPAN18 TYK2 TYW5 UGGT1 UNC119B VAC14 VPS11 WNT7A XCL2 XDH YWHAZ ZNF34 ZNF638
Column: EMS117977-supplement-Supplementary_Data2.xlsx-6235_preselected_GeneSets-Unnamed_355
Caption: run the final BubbleMap analysis, we used a total of 24 selected gene sets (**Supplementary Data 2**)

Genes (238): ABCB6 ABT1 ACTR2 ADRB2 AHSG AKAP13 AKR1C3 ANKRD13A ARHGDIA ASB8 ATP5PB ATP9A ATRAID BARX1 BCL11B BFAR BGN BICDL1 BMP4 C6orf120 CACNA1F CACNB3 CAMK1D CARMIL1 CCL1 CCNC CCNL2 CCR7 CD247 CD74 CDH16 CDK12 CDV3 CEACAM1 CELF4 CHN2 CKS1B CLC CLEC4G CLIP2 CLN8 COG5 COL25A1 COL4A1 COL4A2 COX10 COX4I1 COX5A COX6A1 CRYGA CRYGD CTH CXCL5 CXCR4 DDX1 DEPDC4 DHPS DIPK2B DLX1 DPM1 ELK3 ELP2 ERBB4 ERBIN ERCC6L2 ERI3 ERLN F2 F7 FABP1 FCER1A FCGR3A FGR FLOT1 FOXF1 FOXO4 FPGS FREM2 FRMD7 GMPS GOLGA5 GPC6 GREM2 H2BC17 HARS1 HAS1 HEBP1 HERC3 HEXA HLA-B HLA-DPA1 HNRNPL HOXB5 HSP90B1 HSPH1 IDH2 IL17RA IL1R1 IRF5 JHY JMJD1C JPH4 JUN KCNA3 KCNJ2 KCNJ6 KCNMA1 KCNN3 KDM6B KLHL5 KLK7 KMT5A KPNA5 KRT74 LATS2 LBH LBP LDLRAP1 LILRA3 LMTK1 LNPK LRP5 MAEA MAP1A MAP3K12 MAP3K13 MED13 MFGE8 MIS18A MRAS MRPS34 MTUS1 MYO18A NDUFV2 NECAB1 NES NEUROD6 NME1 NNT NPC2 NSG2 OIP5 OPHN1 OPRL1 OR14A16 PAM PAX9 PCDHGA3 PCSK4 PEA15 PHYHD1 PIM1 PLAG1 PLAT PLP1 PLXNA2 PMF1 POLB POLR2M PON2 POSTN POU2AF1 PPP3CA PRF1 PRKCD PRM1 PSMA2 PSMD1 PSMD12 PTK2B PTPN3 PZP QDPR RAB11FIP2 RAC2 RALA RARB RETREG3 RFXANK RHOT2 RIGI RIPK1 RNF135 RPS9 S100A1 SAA1 SCN5A SESN1 SIGLEC5 SIPA1L1 SLC10A1 SLC11A1 SLC1A3 SLC26A6 SLC2A1 SLC6A20 SMAD4 SMC4 SNAI1 SORBS2 SOSTDC1 SP3 SPINT1 SPOCK3 SPRY2 SSTR2 STAG3 SURF4 TANK TARS3 TCF7L2 TGFB2 TICAM2 TIMM21 TLR2 TLR6 TMEM184A TMSB4Y TMTC2 TNPO1 TPGS2 TRIAP1 TRIP4 TSC22D3 TSPAN2 TTR UBA6 UCHL1 UNC5D VLDLR VTN WDR1 WDR26 WFIKKN2 WIPF2 WNT3A WNT7B ZFHX3
Column: EMS117977-supplement-Supplementary_Data2.xlsx-6235_preselected_GeneSets-Unnamed_356
Caption: run the final BubbleMap analysis, we used a total of 24 selected gene sets (**Supplementary Data 2**)

Genes (240): ABCA5 ABLIM1 ACE ACER3 ADAMTS1 ADGRG4 ALDH1A2 ALDH1B1 ALOX12 ANXA2 ANXA6 AP4B1 APMAP ASTN1 ATG16L1 BCLAF3 BEST3 BMP1 BZW1 C1S CASP1 CASZ1 CAV1 CCKBR CCL19 CCL28 CCN1 CD180 CD38 CD74 CD86 CDK5 CDK5R1 CDKN1B CLCC1 COPZ2 CPNE1 CRIM1 CTNNBIP1 CYBA DDRGK1 DMTN DRD5 DTX3 DUSP10 DUSP5 DZIP1 EED EIF5 ELOVL5 EMP1 ENO3 ENSA ERBB4 ERBIN ESPN FAAP20 FADD FAM186B FBXW7 FCGR1A FLRT1 FOXH1 GBA1 GCFC2 GDI2 GFPT1 GJD2 GLO1 GNB4 GPR153 GREM1 H2BC21 H3C13 HEXB HIF1AN HLA-DRA HMGB2 HNRNPM HOXC8 HSD17B10 HVCN1 IFITM3 IFNA2 IFNA21 IGBP1 IL12RB1 IRAK1 IRF1 ISL1 ITGA3 ITPKA KANK1 KANSL2 KDM1B KIF1B KMO LAYN LDHC LIPG LMAN2L LNX1 LPAR4 LSM5 LUC7L3 MAPK8IP1 MAPK8IP2 MARCHF6 MATN1 MEAF6 MFN1 MLLT10 MLLT6 MPPE1 MR1 MRPL17 MRPL19 MRPL57 MRPS18B MTX1 MUTYH MYBPC2 MYCBP N4BP2L1 NBN NDUFV3 NEGR1 NFKBID NPAS3 NR6A1 NRP1 NUDT13 OAF OLIG3 OPRL1 OR10G6 OXA1L PAFAH1B1 PCCA PCDHGA11 PDCD6 PDE3A PDE6G PDIA4 PDLIM5 PFN2 PI4K2A PIAS1 PIK3R3 PLA2G4A PLAAT3 PLAU PLP2 PLXNA4 PPP1CA PRMT1 PRSS12 PSMB8 PTEN PTK6 PTPRF PTPRZ1 PUS7L PYCR1 PYGM RAB6B REEP1 RELA RER1 RFC3 RFC4 RPS3 S100A7 S1PR1 SAR1A SASH1 SCRIB SDCBP SEMA3A SEMA4B SERPINA1 SERPINB1 SFTPD SHISA7 SIGLEC15 SLC12A1 SLC12A2 SLC14A1 SLC16A10 SLC16A7 SLC25A14 SNRPB SOCS5 SPAG6 SPART SPN SRCAP SYT4 TACR1 TBP TESPA1 THBD TIMELESS TM9SF1 TMEM120B TMEM123 TMEM150B TMEM9B TNFSF8 TOMM5 TREML1 TRIAP1 TRIM56 TRIM63 TRMT1 TRPC6 TSPAN10 TTC9B TTLL1 TTYH3 TYR UBE2A UBE2J2 UBQLN2 USP6 VAMP2 WASHC2C WDFY1 WDTC1 WNK1 WNT2B WNT4 WNT8B XPR1 XRCC6 ZC3H7A ZNF24 ZNF322 ZNF385B ZNF426
Column: EMS117977-supplement-Supplementary_Data2.xlsx-6235_preselected_GeneSets-Unnamed_357
Caption: run the final BubbleMap analysis, we used a total of 24 selected gene sets (**Supplementary Data 2**)

Genes (245): ABI3BP ABRA ACACB ADAM8 ADARB2 ADGRE2 ADIPOR2 AGTR2 AGXT AICDA AKAP6 ALB ALOX12 ALS2 ANKFY1 AP1S3 APOA1 APOA5 ARHGEF2 ARRDC4 ATP23 ATP5IF1 B3GAT1 BCAS4 BECN2 BPIFA1 C1QTNF3 C1QTNF4 C1S C2CD4B C6orf120 C8G CACYBP CALCA CAMK2G CCK CCND3 CD160 CD24 CD37 CD99 CDK5 CELSR3 CFB CFTR CHMP7 CHURC1 CITED2 CNN3 CPEB2 CRYAB CTNNA2 CTXN1 CYBB DAO DCP1B DDX47 DDX5 DGUOK DNAJB2 DPF3 DUS2 EDN1 EGR1 EIF6 ELOA2 EMP2 ENDOD1 EPAS1 EPB41L5 EPHA7 ETV6 EVA1C EZR FAM168B FHDC1 FOXO4 GABRR2 GDF2 GIT2 GJB3 GMPR GNA14 GNAO1 GPD2 GPS2 GPX4 GRHL2 GRIFIN H3C14 HLA-DRB5 HLX HOXA11 HPR HS1BP3 HYAL2 IDO1 IGFALS IGLL5 IL10 IL13 ILRUN INPP5F IRF2BPL ITGAL ITPR1 KCTD15 KDM3A KIF16B KNG1 KRAS KRT14 LAMA2 LAMP1 LAMTOR2 LDHA LDHAL6B MCHR1 ME2 METTL16 MEX3D MFAP5 MMP16 MORF4L2 MRPS25 MS4A1 MTF1 MTMR12 MYL6B NCK2 NCOA1 NDUFS8 NFATC2 NLRP14 NOCT NOX1 NPEPL1 NPEPPS NPTX2 NUDT5 NUF2 OAZ1 OCLN OR10Z1 OSBPL5 P2RX7 PAK2 PARS2 PAX8 PCMT1 PCSK4 PCYOX1L PDE2A PDGFB PDIK1L PELI1 PFKFB3 PGC PGP PLCB4 PLXNB2 POU3F2 PPFIA2 PPIF PRAG1 PRDM1 PRMT3 PSMB5 PTCHD4 PTGR3 PTK2B PTPN11 PTPRS PUS7 RACGAP1 RAD21 RARRES1 RASEF RASIP1 RASSF2 RBPMS RDH10 REEP2 RFTN1 RIMS1 RPL38 RRAGD RSRC2 RXRA S1PR1 SACK1D SAGE1 SAMD9L SDHC SEMA3F SEMG1 SENP7 SERPINA10 SERPINB10 SFPQ SLC12A5 SLC14A2 SLC16A6 SLC1A3 SLC24A3 SLC25A29 SLC6A1 SLC9A4 SMARCB1 SMG1 SNX13 SP6 SPPL3 SRD5A2 SSB STAT2 STIL SWAP70 SYT1 TAS2R1 TGM2 THBD TIMM13 TINAGL1 TMEM141 TMEM242 TNXB TPI1 TRIM42 TRIM56 TRPV1 TST TUBB6 TYRO3 UBA52 UBASH3A UST VDAC2 VPS52 WBP1L WNT10B YWHAZ ZBTB10 ZCCHC10 ZSWIM8
Column: EMS117977-supplement-Supplementary_Data2.xlsx-6235_preselected_GeneSets-Unnamed_358
Caption: run the final BubbleMap analysis, we used a total of 24 selected gene sets (**Supplementary Data 2**)

Genes (239): AARSD1 ACAA2 ACSL5 ADA ADAM11 ADAM17 ADAM9 ADARB2 ADGRD1 ADGRF5 AIF1L AKTIP AOC2 APBA2 APIP ATP13A4 AXIN2 BAX BEX2 BID BMP4 BOC BZW2 C18orf32 C1orf216 C1orf54 C6orf62 CACNG1 CARMIL3 CBL CCNA2 CCNB2 CCRL2 CD164 CD3D CD3E CD40LG CDH19 CDK18 CHPF2 CKB CLIP3 COBL COL12A1 COL4A1 CORO1C COX7A1 CP CRABP2 CRIP1 CTSD CTSZ CXCL10 CYP4B1 DDI1 DDX6 DERL1 DGKG DMD DMRTA1 DNAJA1 DNAJA4 DNAJC9 DRD1 DSCAML1 DVL3 ETV5 F10 F8 FANCL FCER1G FGD2 FGFBP1 FOXP1 FPR2 FSCN3 FSTL3 FXN FZD1 FZD4 GABARAP GABRA1 GABRB3 GAL GARIN1B GASK1B GATA6 GCAT GGTLC3 GLRX GNAI1 GON4L GOT1 GPD1L GPER1 GPRC5B GRM4 GULP1 H3C4 H4C1 HBA1 HECW2 HLA-DMA HLA-DQB1 HLA-E HLA-F HOXA2 HOXB4 HPX HSD17B8 IKZF2 IL18RAP INSL6 ITPKB JAG2 KDM3B KHNYN KIF3C KMT2E KNG1 KNL1 KRCC1 KRT14 LAYN LRCH3 M6PR MAS1 MCOLN1 MEOX2 MLH1 MLLT11 MLYCD MNS1 MNT MPZL2 MRPL3 MRPS25 MRTFA MT2A MYB MYD88 MYH14 NBR1 NCDN NEBL NOS3 NPHP3 NR3C2 NSMCE1 OMG ORMDL3 PADI1 PAK1 PAPPA PCDH7 PCM1 PDIA3 PELP1 PGAM5 PHB2 PHLDA2 PIAS2 PIAS4 PLAGL1 PLAT PLVAP PNOC POU3F4 PPA2 PRAF2 PRCP PRKCD PROS1 PRUNE2 PSMA6 PTCH1 PXYLP1 RAB20 RAB33B RAB3C RAB6A RASGRP1 RBMY1E RBSN RDM1 ROR2 RPL32 RPRD1A RPS11 S100A13 SAMM50 SARM1 SBK1 SCN8A SCNN1A SDCCAG8 SEC24D SELENBP1 SERPINA11 SIGLEC10 SKIDA1 SKP2 SLC12A2 SLC17A6 SLC18A3 SLC1A2 SLC25A25 SLC26A5 SLC8A2 SLIRP SNX24 SNX5 SOBP SPINK1 SRC SRI STAT5B SYK TBC1D31 TERF1 TET2 TGFB2 TIMMDC1 TLK1 TMED5 TMEM87A TNC TNFRSF11A TOM1L1 TPM1 TSC22D1 UNC93A UQCR11 USP38 VCAN VPS41 WASL WNT11 YPEL3
Column: EMS117977-supplement-Supplementary_Data2.xlsx-6235_preselected_GeneSets-Unnamed_359
Caption: run the final BubbleMap analysis, we used a total of 24 selected gene sets (**Supplementary Data 2**)

Paper: PMC7610367 (part 19 of 42)
